Paper: PMC8895510
Gene lists read by software from the paper's tables and supplementary files (Rummagene). Names were converted to human gene symbols, whatever the organism studied; row order is not kept.

Column: 12981_2022_Article_432.nxml--Gene
Caption: summarized in Additional file 2: Fig. S1 and visualized by heat mapping in Fig. **3**  Comparison of gene expression data extracted by microarrayMitochondrial energy metabolismCOX3Mitochondrial biogenesisPOLG1Lipid metabolismFASNAdipogenesisCEBPBSREBF1PPARGLMNAKLF15ApoptosisFASTNFAIP3SOD1
Genes (11): CEBPB FAS FASN KLF15 LMNA MT-CO3 POLG PPARG SOD1 SREBF1 TNFAIP3
